Paper: PMC8059806 (part 28 of 52)
Gene lists read by software from the paper's tables and supplementary files (Rummagene). Names were converted to human gene symbols, whatever the organism studied; row order is not kept.

Column: pone.0249406.s001.xlsx-2325c-Unnamed_2
Genes (2465): AACS, ABAT, ABCA4, ABCB10, ABCC5, ABCD1, ABCD3, ABHD17A, ABHD17B, ABHD5, ABHD6, ABI1, ABITRAM, ABR, ABRA, ABRACL, ABT1, ACADM, ACADSB, ACBD7, ACLY, ACOT11, ACOT13, ACOX2, ACP3, ACSL1, ACSM2A, ACTB, ACTN1, ACTR2, ACVR2A, ACVR2B, ACYP1, ADAM23, ADAMTS1, ADAMTS2, ADAMTSL3, ADCYAP1R1, ADD3, ADGRB3, ADGRL2, ADGRL4, ADIPOQ, ADPGK, ADSL, ADSS2, AEBP2, AFAP1L2, AFG1L, AFG2B, AFTPH, AGGF1, AGK, AGPAT1, AGPAT3, AGPAT4, AGR2, AGR3, AGTPBP1, AHCTF1, AHCYL1, AIF1L, AK3, AK4, AK7, AK9, AKAP7, AKAP8, AKIRIN1, AKR1C4, AKR1D1, ALDH1A1, ALDH1L2, ALDH2, ALDH5A1, ALDH7A1, ALDH8A1, ALG10, ALG11, ALG14, ALG2, ALKBH1, ALKBH3, ALKBH5, AMACR, AMBN, AMD1, AMDHD1, AMN1, AMOTL1, ANGEL2, ANGPT2, ANGPTL1, ANGPTL2, ANGPTL7, ANK3, ANKIB1, ANKRD10, ANKRD13C, ANKRD17, ANKRD26, ANKRD29, ANKRD49, ANKRD6, ANP32A, ANTXR2, ANXA10, ANXA13, ANXA5, ANXA6, AP1B1, AP1S3, AP5M1, APC, API5, APOBEC3A, APOF, APOLD1, APP, AQP3, AQP4, ARF6, ARFGEF1, ARG1, ARHGAP18, ARHGAP24, ARHGAP25, ARHGEF2, ARHGEF3, ARHGEF4, ARIH1, ARL3, ARL5A, ARL6, ARLN, ARMC1, ARMC8, ARMCX3, ARMCX6, ARPC1B, ARPC2, ARPC4, ARPP19, ARPP21, ARRDC2, ARRDC4, ARSB, ART1, ASAP1, ASAP2, ASB5, ASB6, ASF1A, ASH1L, ASPA, ASPN, ATAD1, ATF6, ATF7, ATG14, ATN1, ATP13A3, ATP13A4, ATP1A2, ATP1B4, ATP5F1E, ATP6AP2, ATP6V0D1, ATP6V0E1, ATP6V1A, ATP6V1B1, ATP6V1B2, ATP6V1D, ATP8B1, ATP8B2, ATXN7L3B, AVPI1, AVPR1A, AVPR2, AZGP1, AZIN1, B3GALNT2, B3GALT2, B3GAT3, B3GNT8, B4GALNT1, B4GALT1, B4GALT2, BACE1, BAG2, BAG4, BAMBI, BANK1, BAZ1B, BAZ2A, BBOF1, BBX, BCAP29, BCAS1, BCAS2, BCCIP, BCKDHB, BCL11A, BCL2L14, BCL2L15, BCOR, BET1L, BFAR, BHLHE40, BHLHE41, BLOC1S5, BLOC1S6, BLTP3B, BLVRA, BMP2, BNIP3L, BOD1, BOLA3, BOLL, BORA, BPI, BPNT2, BRCC3, BRD3, BRD7, BRIX1, BRK1, BRPF3, BRWD1, BSG, BTBD8, BTC, BTG2, BTNL2, BUD31, C1GALT1, C1QTNF1, C1QTNF3, C1R, C3AR1, C6orf89, C9, CA1, CA13, CA14, CA5B, CACNG1, CACNG2, CACUL1, CADPS2, CALB1, CALCRL, CALHM4, CAMK2B, CAMK2D, CAMK2N1, CAMSAP1, CANX, CAP1, CAPN2, CAPN5, CAPN8, CAPRIN1, CAPZA1, CAPZB, CARF, CARMIL2, CARMIL3, CASC3, CASP9, CASQ2, CASR, CAST, CATSPERT, CAVIN2, CAVIN4, CBR4, CCDC126, CCDC127, CCDC14, CCDC152, CCDC25, CCDC27, CCDC32, CCDC39, CCDC43, CCDC77, CCDC85C, CCDC91, CCER1, CCKAR, CCL14, CCL24, CCNB2, CCNC, CCNDBP1, CCNE2, CCNG1, CCNI, CCNI2, CCNT2, CCP110, CCR4, CCSAP, CD1A, CD1D, CD27, CD302, CD33, CD36, CD44, CD46, CD47, CD55, CD69, CDAN1, CDC27, CDC40, CDC42, CDC42BPG, CDC42EP3, CDC42EP4, CDC42SE2, CDC5L, CDC7, CDC73, CDCA7L, CDH10, CDH11, CDH2, CDK20, CDKAL1, CDKL4, CDKN1B, CDKN2AIP, CDNF, CDR2, CDV3, CEACAM1, CEACAM19, CEBPG, CELA1, CELF4, CEMIP2, CENPA, CENPI, CENPK, CENPQ, CEP20, CEP76, CEPT1, CERS5, CERT1, CFAP74, CFAP97, CFTR, CGGBP1, CGRRF1, CHAC2, CHD1, CHEK1, CHERP, CHMP2B, CHMP3, CHMP7, CHN2, CHODL, CHP2, CHRNA1, CHRNB1, CHRNE, CHST10, CHST12, CHST2, CHST4, CHST7, CHURC1, CIAO1, CIAO3, CILK1, CIRBP, CISD1, CISD2, CITED2, CKM, CLCA2, CLDN1, CLDN11, CLDN12, CLDN16, CLDN8, CLEC12B, CLEC1A, CLEC7A, CLGN, CLHC1, CLIC2, CLINT1, CLIP1, CLK4, CLNS1A, CLP1, CLUL1, CMBL, CMC1, CMTM4, CMTM6, CMTM8, CNEP1R1, CNFN, CNGA3, CNNM4, CNOT6, CNOT7, CNOT9, CNP, CNTLN, CNTRL, COBL, COG3, COG6, COIL, COL11A1, COL15A1, COL17A1, COL1A1, COL1A2, COL2A1, COL3A1, COL8A1, COLEC11, COLEC12, COMMD2, COMMD7, COMMD8, COPS2, COPS3, COPS4, COPS8, COPZ1, COQ10B, COQ6, COQ8A, CORO2A, COX10, COX19, CPEB3, CPEB4, CPM, CPNE3, CPNE8, CPOX, CPSF2, CPSF6, CPT1A, CPT2, CREB3L3, CREBBP, CREBL2, CREBRF, CREBZF, CRHBP, CRIM1, CRIPTO, CRISPLD1, CRISPLD2, CRK, CRP, CRPPA, CRTAM, CRYBA4, CSDC2, CSDE1, CSNK1G1, CSPG5, CSTF2, CTBP2, CTCFL, CTDNEP1, CTDSPL2, CTNNB1, CTNND1, CTNS, CTSC, CTSZ, CTTNBP2NL, CTU2, CUL2, CUX2, CX3CR1, CXADR, CXCL10, CXCL14, CXorf38, CYB5R3, CYBB, CYLD, CYP19A1, CYP2R1, CYP2U1, CYP4V2, CYP51A1, CYREN, CYSLTR2, DAAM1, DAGLB, DAPP1, DAXX, DAZAP2, DAZL, DBNL, DCAF6, DCK, DCLK1, DCLK3, DCN, DCP1A, DCSTAMP, DCUN1D5, DDA1, DDAH1, DDI1, DDIT4L, DDX10, DDX20, DDX21, DDX23, DDX27, DDX31, DDX47, DDX50, DDX52, DDX55, DDX59, DDX6, DECR1, DEDD, DEK, DENND10, DENND2A, DENND4B, DENND5A, DENR, DERA, DERL2, DFFB, DGAT2L6, DGKE, DHFR, DHRS12, DHRS7, DHX32, DHX40, DHX57, DIAPH2, DIP2B, DIRAS3, DIS3, DIS3L, DKC1, DLG3, DLG5, DLGAP4, DLX1, DLX4, DLX5, DMAC2L, DMP1, DMTF1, DNAH12, DNAI3, DNAJB9, DNAJC11, DNAJC13, DNAJC14, DNAJC16, DNAJC18, DNAJC21, DNAJC22, DNAJC27, DNAJC6, DNMBP, DNMT3A, DOC2A, DOCK11, DOCK9, DOK4, DPH3, DPH6, DPT, DPYS, DR1, DRAM2, DRC10, DRC9, DSC1, DSCC1, DSE, DSG1, DSG2, DTD1, DTNA, DTX3L, DUS4L, DUSP10, DUSP18, DUSP19, DUSP26, DUSP3, DYM, DYNLL1, DYNLT3, E2F5, EAPP, ECHDC1, ECPAS, EDC4, EDEM2, EDN1, EEF1E1, EFCAB6, EFHD2, EFR3A, EGFL8, EGFR, EGLN3, EGR1, EI24, EID1, EID2, EIF1, EIF2S2, EIF3E, EIF4A1, EIF4E2, EIF5, EIF5B, ELANE, ELAVL1, ELAVL4, ELF1, ELF5, ELK1, ELK3, ELL3, ELMO2, ELMOD2, ELN, ELOC, ELP3, EMC10, EMC3, EMC4, EMC6, EMILIN1, EMILIN2, EML4, EML5, EMX2, ENC1, ENDOD1, ENDOU, ENKUR, ENO4, ENPP1, ENPP2, ENPP4, ENSA, ENTPD5, EOGT, EPB41, EPB41L3, EPB41L5, EPHB1, EPHX4, EPM2A, EPS15, ERBIN, ERC2, ERG, ERLEC1, ERMN, ERRFI1, ESCO2, ESM1, ESRP1, ETF1, ETV5, EXOC3, EXOC5, EXOSC8, EXTL2, EZH1, F11R, F13B, F2R, F2RL2, F3, FAABTP, FABP5, FABP7, FADS3, FAF2, FAM117B, FAM124B, FAM131A, FAM151B, FAM162B, FAM184B, FAM185A, FAM216B, FAM32A, FAM3C, FAM50A, FAR1, FAR2, FARP1, FAS, FBH1, FBLN5, FBN1, FBXL17, FBXL20, FBXL22, FBXL3, FBXO36, FBXO44, FBXO47, FBXW2, FCGR3A, FCHO2, FCRL1, FDX1, FECH, FEM1C, FEZ1, FGB, FGD6, FGF13, FGF18, FGF2, FGF20, FGF7, FILIP1, FKBP14, FKBP5, FLRT3, FMNL3, FMO2, FMO5, FMR1NB, FN3KRP, FNDC3A, FNTA, FNTB, FOSL2, FOXC2, FOXP1, FOXP2, FRMD4A, FRMD4B, FRMD6, FRRS1, FSCB, FSHB, FSTL1, FTO, FUBP1, FUBP3, FUS, FUT1, FXN, FYB1, FYRD1, G0S2, G6PC1, GAB1, GABPB2, GABRA5, GABRB3, GABRP, GADD45B, GALM, GALNT1, GALNT12, GALNT16, GAN, GAPDHS, GAPVD1, GARIN1B, GASK1B, GATA1, GATA2, GATA5, GATM, GBP4, GCA, GCHFR, GCLM, GCNT1, GDA, GDAP1, GDAP1L1, GDF6, GEM, GET1, GFPT2, GGA3, GGCX, GHITM, GHRHR, GIGYF2, GIN1, GINS3, GINS4, GIPC2, GJA1, GJB2, GJB6, GJC2, GKAP1, GLA, GLCE, GLMN, GLO1, GLOD4, GLRX2, GLT8D2, GLTP, GLUD1, GLUL, GLYR1, GMEB1, GMFB, GNAI1, GNAI2, GNAL, GNAO1, GNAT2, GNB1, GNB5, GNG10, GNG11, GNG7, GNPTAB, GNRH1, GNS, GOLGA7, GOLGB1, GOLM2, GOLPH3, GORAB, GOT2, GPALPP1, GPATCH2, GPATCH4, GPD2, GPM6B, GPR161, GPR171, GPR18, GPR183, GPR19, GPR52, GPR6, GPR62, GPR85, GPRC5A, GPX3, GPX5, GPX7, GRIA2, GRPEL2, GRSF1, GSAP, GSDMA, GSKIP, GSPT1, GTF2B, GTF2F2, GTF2H1, GTF3C1, GTPBP10, GTPBP3, GUCY1A1, GUCY2D, GUCY2F, GYPA, GYPB, H1-0, H1-3, H1-4, H2AC6, H2AZ1, H2BC21, HACD3, HAL, HAND1, HAO2, HAUS5, HAUS6, HAUS8, HBEGF, HBS1L, HCFC2, HCLS1, HDAC5, HDAC8, HDDC2, HEATR1, HEBP1, HEBP2, HECW1, HECW2, HELB, HEMK2, HEY1, HEYL, HINT1, HIPK1, HLA-DQA1, HLCS, HM13, HMBOX1, HMG20A, HMGB2, HMGCR, HMGN4, HMMR, HNF4G, HNMT, HNRNPA1, HNRNPF, HNRNPH1, HNRNPH2, HNRNPK, HNRNPU, HNRNPUL1, HOMER1, HORMAD1, HOXA10, HOXA4, HOXA5, HOXA9, HOXB3, HOXC4, HOXC9, HOXD10, HP1BP3, HPRT1, HPS3, HS3ST5, HSD11B1L, HSD17B11, HSD17B12, HSD17B13, HSD17B3, HSD17B6, HSF2BP, HSPA4, HSPA8, HSPB6, HTR2A, HTR4, HTRA2, HUWE1, HYLS1, ICE2, IDH3A, IER3, IFI27, IFI6, IFIH1, IFIT5, IFNG, IFRD1, IFT20, IFT22, IFT54, IFT88, IGF2, IGF2BP3, IGFBPL1, IKBKB, IKZF2, IKZF5, IL10RB, IL12RB1, IL1B, IL1RN, IL2RA, IL33, IL36RN, IL37, IL6R, ILF3, IMPA1, IMPACT, ING2, INSIG1, INTS11, INTS6, IPMK, IPO11, IPO8, IPO9, IQGAP1, IRAG1, IRAK1BP1, IRAK4, IRF1, IRF2BP2, IRF8, ISG20, ISM1, ITCH, ITFG1, ITGA3, ITGA4, ITGA6, ITGA8, ITPR2, ITPRID2, IWS1, JAKMIP2, JAML, JARID2, JDP2, JKAMP, JPH1, JPH3, KANK4, KCNA2, KCNA5, KCNAB1, KCNAB3, KCNB1, KCNC1, KCNE4, KCNJ2, KCNK7, KCNMB1, KCNMB4, KCNN4, KCTD1, KCTD6, KCTD7, KCTD9, KDM1B, KDM5B, KDR, KEAP1, KERA, KHDC4, KHDRBS1, KHNYN, KIAA1143, KIF17, KIF18A, KIF21A, KIF24, KIF3B, KIF5B, KIFBP, KLF10, KLF11, KLF15, KLF4, KLF5, KLF6, KLHDC1, KLHL13, KLHL20, KLHL21, KLHL24, KLHL33, KLHL5, KLHL7, KLK7, KLKB1, KLRC1, KMT2E, KNG1, KPNB1, KRR1, KRT10, KRT23, KRT24, KRT25, KRT27, KRT28, KRT36, KRT80, KTN1, L1CAM, L2HGDH, L3MBTL3, LAMB1, LAMP2, LAMP3, LANCL1, LAP3, LAPTM5, LAS1L, LATS1, LATS2, LAX1, LBH, LCORL, LCP2, LEF1, LHCGR, LHFPL2, LHFPL4, LHX1, LHX2, LHX9, LIAS, LIG4, LIN52, LIN7C, LITAF, LIX1, LIX1L, LMBR1, LMBRD1, LMO2, LMO7, LNX1, LONP1, LONRF1, LPAR3, LPAR4, LPGAT1, LPL, LRATD2, LRFN5, LRIF1, LRP12, LRP5, LRRC10B, LRRC39, LRRC51, LRRC57, LRRC71, LRRFIP1, LRRTM3, LSM12, LSM4, LSM5, LSS, LTBP2, LTN1, LTO1, LTV1, LY75, LYN, LYPD1, LYPLA1, LYRM2, LYSET, LYSMD2, LYST, LZTS3, M6PR, MACROH2A2, MAD2L1, MAEL, MAFF, MAFG, MAGEA11, MAGEE2, MAGEF1, MAGEH1, MAGI3, MAL2, MANBA, MAP1LC3B, MAP2K4, MAP3K7, MAP6D1, MAPK8, MAPK9, MAPT, MARCHF3, MARCHF8, MARCKS, MARF1, MARK1, MARVELD3, MASP2, MAT1A, MAT2A, MATN2, MAX, MBD2, MBLAC2, MBNL2, MC2R, MC4R, MCC, MCFD2, MCL1, MCM8, MCOLN3, MDFIC, MDH1, MED20, MED21, MED26, MED31, MED6, MEF2A, MEIS1, MEIS2, MEOX1, MEPCE, MESD, METTL14, METTL15, METTL16, METTL17, METTL9, MFAP2, MFAP3, MFN1, MFSD1, MFSD8, MGAT1, MIA3, MICU1, MID1, MIEF1, MIEN1, MIER1, MINAR2, MINDY2, MIPOL1, MIS12, MKRN1, MLEC, MLST8, MMADHC, MME, MMP16, MMUT, MOB1A, MOB3A, MOB3B, MOB4, MOCS2, MON1B, MOSMO, MPC1, MPP7, MPPED2, MPZ, MPZL1, MPZL2, MPZL3, MRAS, MRFAP1, MRM2, MRO, MRPL16, MRPL51, MRPL53, MRPL57, MRPS21, MRPS27, MRPS6, MRTFB, MS4A7, MSL1, MSR1, MSTN, MSTO1, MSX1, MTCL1, MTCP1, MTDH, MTERF2, MTF1, MTFR2, MTHFS, MTMR10, MTMR11, MTMR4, MTMR6, MTMR7, MTPN, MTSS1, MTTP, MUC15, MUSK, MXI1, MYADML2, MYB, MYC, MYCBP, MYF5, MYL1, MYLIP, MYNN, MYO19, MYO1B, MYO5B, MYOC, MYOF, MYOZ2, N4BP2L1, NAA15, NAA25, NAB1, NABP1, NAIP, NAPB, NBEA, NBEAL1, NBN, NCALD, NCAM1, NCAN, NCAPD3, NCBP1, NCBP2, NCEH1, NCKAP1, NCKIPSD, NCOA4, NCOA7, NDC1, NDE1, NDFIP2, NDN, NDRG1, NDRG3, NDRG4, NDST3, NDUFA2, NDUFAF6, NDUFB1, NDUFS5, NDUFV2, NECAP1, NECTIN4, NEDD1, NEDD9, NEFL, NEIL2, NEK1, NEK4, NET1, NEU1, NEU3, NEUROD1, NFE2L1, NFE2L2, NFKBIZ, NFS1, NFYB, NGRN, NHLRC2, NHLRC3, NHP2, NICN1, NID2, NIF3L1, NIFK, NIP7, NIPBL, NKAPL, NKX2-1, NKX2-2, NLGN3, NLK, NMD3, NMT2, NNT, NOD2, NOL4, NONO, NOP10, NOP56, NOSIP, NPAT, NPC1, NPEPPS, NPHP1, NPHP3, NPHP4, NPL, NPNT, NPY1R, NPY2R, NR0B1, NR1H2, NR2C1, NR2C2, NR2F2, NR4A2, NRAS, NRIP3, NSD3, NSF, NSG2, NSUN3, NSUN6, NT5C2, NT5C3A, NT5DC1, NTN4, NTS, NUBP1, NUCKS1, NUDCD1, NUDT12, NUDT3, NUDT4, NUDT5, NUDT7, NUDT9, NUP133, NUP155, NUP35, NUP42, NUP43, NUP54, NWD1, NXN, NXPE4, NXT2, OAZ2, OCIAD1, OGDHL, OGN, OLFM1, OLFML2B, OLR1, OPALIN, ORC2, ORMDL1, OSBPL1A, OSTM1, OSTN, OTC, OTOR, OTUD4, OTULIN, OXNAD1, OXR1, P2RY12, P2RY13, P4HA1, P4HA3, PABIR1, PABPC1, PABPN1, PAK1, PAK6, PALS1, PANK3, PAQR3, PARD6G, PARG, PARN, PARP1, PARP11, PARP16, PATL1, PATZ1, PBK, PBLD, PCDH18, PCDHGA2, PCGF1, PCGF2, PCM1, PCMTD1, PCMTD2, PCNA, PCNP, PCNT, PCP4L1, PCSK7, PCTP, PCYOX1L, PDC, PDCD6, PDCL2, PDE12, PDE1A, PDE4B, PDE6A, PDGFRA, PDHA1, PDK4, PDS5A, PDSS2, PDXDC1, PDZD8, PDZD9, PEBP1, PELI1, PERP, PEX1, PEX10, PEX11A, PEX26, PEX5L, PEX7, PFN2, PGAM1, PGAP4, PGM2, PGM3, PGPEP1, PGRMC1, PGRMC2, PHACTR1, PHACTR4, PHF12, PHF2, PHF3, PHOSPHO1, PHTF1, PI4K2B, PI4KA, PIAS3, PIGM, PIGN, PIH1D2, PIK3AP1, PIK3C2G, PIK3CG, PIK3IP1, PIK3R4, PINK1, PIP4K2A, PIPOX, PISD, PITPNB, PKD2, PKIA, PKP2, PLA2G12A, PLA2G2F, PLA2R1, PLAAT1, PLAC1, PLAC8, PLBD2, PLCD4, PLCG1, PLCL2, PLCXD3, PLD5, PLEKHA3, PLEKHA8, PLEKHB2, PLEKHF2, PLET1, PLIN2, PLIN3, PLK4, PLN, PLOD2, PLPP3, PLRG1, PLS3, PLSCR4, PLXNB2, PMEPA1, PMP22, PNMA2, PNPLA1, PNRC2, POFUT3, POGLUT1, POGLUT3, POGZ, POLD3, POLDIP3, POLE3, POLG, POLK, POLR1D, POLR2K, POLR3A, POLR3B, POLR3H, POMP, POPDC2, POU2AF1, PPARGC1A, PPCS, PPIC, PPIL3, PPIL4, PPIP5K1, PPIP5K2, PPM1B, PPM1H, PPM1K, PPM1N, PPP1CC, PPP1R15B, PPP1R16B, PPP1R27, PPP1R3C, PPP1R8, PPP2CA, PPP2CB, PPP2R3A, PPP2R5A, PPP2R5C, PPP4R3B, PPP6R3, PRDM1, PRDM6, PRDM8, PRDX3, PRDX6, PRELID2, PRELP, PRICKLE1, PRIM2, PRKAA1, PRKACB, PRKCB, PRKCI, PRKN, PRKRA, PRL, PRND, PRNP, PRPF38A, PRPF39, PRPH2, PRPSAP2, PRR13, PRR15, PRUNE2, PSAP, PSAT1, PSMA2, PSMC3IP, PSMD10, PSMD9, PSME3IP1, PSME4, PTAFR, PTGER2, PTGER4, PTGES, PTGFRN, PTGR1, PTGR2, PTGS2, PTH1R, PTK2, PTMA, PTPN18, PTPRB, PTPRE, PTPRK, PTPRR, PTPRZ1, PTTG1IP, PTX3, PUM1, PUM3, PUS7, QPCT, QRICH1, QRSL1, R3HDM4, RAB11FIP2, RAB18, RAB1A, RAB22A, RAB26, RAB33B, RAB35, RAB37, RAB3C, RAB5A, RAB6B, RAB7B, RAB8B, RABEP1, RABGAP1L, RABL3, RAC2, RACK1, RAD18, RAD21, RAD23A, RAD23B, RAD51, RAD51D, RADIL, RAG2, RANBP10, RANBP17, RANBP2, RANBP9, RAP1B, RAP2A, RAP2B, RAPGEF2, RAPGEF4, RARS1, RASEF, RASGEF1B, RASGRP1, RASL11B, RASSF5, RB1CC1, RBAK, RBBP4, RBBP5, RBBP7, RBBP9, RBFOX3, RBM11, RBM17, RBM22, RBM23, RBM26, RBM28, RBM43, RBP4, RBPMS, RBX1, RCC1L, RCHY1, RCN2, RCSD1, RDH12, RDH13, RDX, RECQL, REEP1, REEP5, REM1, RER1, RFC5, RFK, RFX2, RFX4, RFX7, RGN, RGR, RGS10, RGS16, RGS5, RGS7BP, RHBDL2, RHCG, RHOB, RHOH, RHOQ, RHOT1, RHOU, RHPN2, RICTOR, RILPL1, RILPL2, RIMKLB, RIMS2, RIOK3, RIT1, RLIM, RMND1, RNASEH1, RNASET2, RND3, RNF121, RNF128, RNF144B, RNF166, RNF168, RNF19A, RNF214, RNF4, RNF6, RNFT1, ROM1, RP2, RPA3, RPAP3, RPE65, RPH3A, RPH3AL, RPL15, RPL21, RPL22L1, RPL26, RPL7, RPL9, RPN2, RPP14, RPP30, RPP38, RPRD1A, RPS23, RPS6KA6, RPS6KC1, RRAGD, RRAS2, RRS1, RSAD2, RSPO1, RSPO3, RSPRY1, RSRC2, RSRP1, RTN1, RTN3, RUBCNL, RUNDC3A, RUNDC3B, RWDD3, S100B, S1PR1, SAA4, SACK1D, SACM1L, SAE1, SAMD12, SAMSN1, SAT1, SAV1, SBDS, SCAMP2, SCAMP5, SCARA5, SCARB1, SCARB2, SCFD2, SCIN, SCN2A, SCN8A, SCO1, SCOC, SCPEP1, SCRN1, SCYL3, SDC4, SDHC, SEC13, SEC14L2, SEC23A, SEC24A, SEC61B, SEC63, SEH1L, SELENOT, SEMA4F, SENP6, SENP7, SEPTIN1, SEPTIN3, SEPTIN7, SERAC1, SERBP1, SERINC5, SERP1, SERPINA11, SERPINB9, SERPINF1, SERPINF2, SESN2, SETD6, SETD9, SETMAR, SEZ6, SF3B1, SFRP1, SFRP2, SFT2D1, SFT2D2, SFXN2, SGCB, SGK3, SGO1, SGPL1, SGPP1, SGSM3, SH2D1A, SH3BP4, SHARPIN, SHCBP1, SHE, SHISA2, SHOC2, SHTN1, SIAH1, SIK2, SINHCAF, SIRT1, SIRT2, SIX1, SIX3, SIX6, SKA3, SKAP2, SKIC8, SLA2, SLAMF6, SLC10A1, SLC10A3, SLC10A4, SLC11A1, SLC11A2, SLC13A4, SLC14A1, SLC16A7, SLC18A2, SLC19A3, SLC1A4, SLC25A13, SLC25A19, SLC25A24, SLC25A26, SLC25A51, SLC26A11, SLC2A2, SLC2A3, SLC31A1, SLC31A2, SLC35A1, SLC35A2, SLC35A3, SLC35B2, SLC35E3, SLC35F5, SLC38A2, SLC38A9, SLC39A14, SLC39A8, SLC39A9, SLC40A1, SLC4A7, SLC66A3, SLC6A14, SLC6A15, SLC71A1, SLC7A14, SLC7A6OS, SLC9A6, SLMAP, SLTM, SMAD1, SMAD2, SMAD4, SMAD5, SMARCA2, SMARCE1, SMC4, SMG1, SMG7, SMPD4, SMYD1, SMYD2, SNAI2, SNAP23, SNAPC1, SNAPC5, SNCA, SNF8, SNRNP27, SNRPC, SNW1, SNX10, SNX16, SNX18, SNX2, SNX22, SNX3, SNX9, SOBP, SOCS5, SORL1, SOX2, SP1, SP140L, SP2, SPAG11B, SPAG6, SPART, SPAST, SPATA18, SPATS2, SPC25, SPCS1, SPIC, SPIN1, SPOCK2, SPOP, SPR, SPRED1, SPRY2, SPSB1, SPTLC1, SPZ1, SQOR, SRA1, SRP72, SRPX, SRSF10, SRSF2, SRSF6, SS18, SS18L1, SSBP3, SSH3, SSR1, SSR2, SSR3, SSX2IP, ST13, ST3GAL6, ST6GALNAC2, ST8SIA4, ST8SIA6, STAMBP, STAP1, STAR, STARD3NL, STARD7, STAT1, STC1, STING1, STK26, STK3, STK38, STK38L, STMN2, STMN3, STON1, STRN3, STX18, STXBP1, STXBP3, STXBP5, STYX, SUB1, SUCLA2, SULF2, SUPT20H, SUPT5H, SUPT7L, SUPV3L1, SV2B, SVIL, SVOPL, SYAP1, SYCE2, SYDE2, SYK, SYNC, SYNE2, SYP, SYPL1, SYT13, SYT4, SYTL2, TAB2, TAC1, TACC1, TACC3, TACR3, TADA1, TAF1D, TAF4, TAF8, TARDBP, TAX1BP1, TBC1D1, TBC1D14, TBC1D19, TBC1D20, TBC1D5, TBC1D8, TBC1D9B, TBK1, TBL1XR1, TBX18, TCAF1, TCAF2, TCAP, TCEAL1, TCF12, TCF15, TCF7, TCHHL1, TCHP, TCIRG1, TDO2, TDP2, TECTB, TEK, TEKT5, TEKTL1, TENT4A, TENT5D, TERF1, TEX14, TF, TFAP2A, TFAP2C, TFAP2D, TFDP2, TFF1, TFPI2, TGDS, TGFB2, TGFBRAP1, TGOLN2, THAP2, THAP5, THAP6, THBD, THEMIS, THG1L, THNSL2, THOP1, THRSP, THSD7A, THTPA, TIA1, TIAM1, TICAM2, TIMCC, TIMM23, TIMM8A, TIMP2, TIPIN, TLCD5, TLK2, TLR10, TLR2, TM2D1, TM4SF20, TM4SF4, TM6SF1, TM7SF3, TM9SF3, TMBIM6, TMCC1, TMED10, TMED4, TMED5, TMED7, TMEM106A, TMEM106B, TMEM106C, TMEM115, TMEM117, TMEM144, TMEM14C, TMEM150A, TMEM156, TMEM161A, TMEM167B, TMEM170A, TMEM171, TMEM182, TMEM184C, TMEM186, TMEM202, TMEM213, TMEM215, TMEM223, TMEM229B, TMEM230, TMEM250, TMEM260, TMEM38A, TMEM39B, TMEM41B, TMEM42, TMEM43, TMEM44, TMEM50B, TMEM63B, TMEM64, TMEM68, TMEM81, TMEM9B, TMOD1, TMOD2, TMPO, TMPRSS15, TMT1A, TMTC4, TMX1, TMX2, TMX4, TNFAIP1, TNFAIP8, TNFRSF1B, TNFRSF21, TNFSF13B, TNFSF8, TNPO3, TNRC6B, TNS4, TOB2, TOM1L1, TOMM34, TOMM6, TOR1AIP2, TOX, TOX4, TP53, TP53I13, TPM3, TPR, TPRKB, TPT1, TRAF3IP3, TRAF6, TRAPPC11, TRARG1, TRAT1, TRERF1, TREX1, TRIAP1, TRIB1, TRIB2, TRIM2, TRIM23, TRIM27, TRIM28, TRIM32, TRIM33, TRIM45, TRIM52, TRIM6, TRIP4, TRIT1, TRMT10A, TRMT13, TRMT1L, TRMU, TRNT1, TRPC6, TRPM6, TRPS1, TRRAP, TRUB2, TSC22D1, TSC22D2, TSPAN13, TSPAN31, TSPAN6, TSPEAR, TSPYL4, TSR1, TTC14, TTC16, TTC22, TTC39B, TTC9C, TTL, TTLL11, TUBA1B, TUBGCP4, TUFT1, TXN2, TXNIP, TXNL4B, TXNRD1, TYR, TYRO3, TYRP1, TYW3, U2AF1, UBA5, UBA6, UBAC1, UBAC2, UBD, UBE2A, UBE2D1, UBE2D2, UBE2J2, UBE2L3, UBE2N, UBE2Q1, UBE2W, UBE2Z, UBE3A, UBE4A, UBE4B, UBL3, UBQLN1, UBR3, UBR5, UBR7, UBXN2A, UBXN4, UFC1, UGDH, UGT2B10, UGT3A1, UGT8, UHRF1, ULK2, UNK, UPF3A, UPK3B, UQCRFS1, USP12, USP18, USP19, USP33, USP4, USP46, USP47, USP53, USP8, USP9Y, UTP11, UTP15, UTP18, UTP23, VAMP5, VBP1, VCAM1, VCL, VCP, VEZF1, VMA21, VMA22, VMP1, VNN1, VPS13C, VPS26A, VPS35, VPS36, VPS45, VPS4B, VSNL1, VTI1A, VWA3B, WASHC3, WASL, WBP11, WDFY2, WDFY4, WDHD1, WDR43, WDR45, WDR48, WDR55, WDR70, WDR75, WDR77, WDR89, WEE1, WHAMM, WIPF1, WNT16, WNT2B, WRN, WSB2, WWTR1, XPNPEP1, XPO1, XPO7, XRCC2, XRCC4, XRN2, YBX1, YBX2, YES1, YIPF4, YIPF5, YIPF6, YPEL5, YTHDC1, YTHDC2, YTHDF1, YTHDF3, YWHAB, YWHAQ, ZAR1, ZBTB1, ZBTB21, ZBTB44, ZBTB5, ZC2HC1B, ZC3H15, ZC3H18, ZCCHC17, ZCCHC7, ZCCHC9, ZDHHC1, ZDHHC13, ZDHHC14, ZDHHC2, ZDHHC20, ZDHHC21, ZDHHC5, ZFAND1, ZFAND3, ZFAND4, ZFAND5, ZFAND6, ZFP36L1, ZFP64, ZFR, ZFX, ZHX1, ZIC2, ZMAT2, ZMAT3, ZMYM3, ZMYND11, ZMYND12, ZMYND8, ZNF148, ZNF180, ZNF181, ZNF19, ZNF200, ZNF236, ZNF263, ZNF266, ZNF274, ZNF280B, ZNF286A, ZNF292, ZNF317, ZNF34, ZNF341, ZNF345, ZNF382, ZNF391, ZNF420, ZNF483, ZNF521, ZNF527, ZNF567, ZNF570, ZNF608, ZNF667, ZNF674, ZNF677, ZNF704, ZNF713, ZNF740, ZNF829, ZNF830, ZNF891, ZNHIT3, ZNRF2, ZPBP2, ZRANB1, ZSCAN2, ZYG11B

Column: pone.0249406.s001.xlsx-2328-5p-Unnamed_1
Genes (1083): AAMP, ABAT, ABCB8, ABHD6, ABHD8, ABTB1, ACAA1, ACADS, ACADVL, ADAM19, ADAMTS1, ADCY2, ADCY6, ADCYAP1, ADGRB2, ADGRL2, AEBP1, AFAP1L2, AGFG2, AGO1, AGT, AGXT, AIFM3, AKT1S1, ALDH4A1, ALDH5A1, ALKBH2, ALKBH4, ALPK2, ALS2CL, AMMECR1L, ANGPTL7, ANKH, ANKRD39, AP1G2, AP1S1, AP3D1, AP3M2, APBB1, APLNR, APLP1, APOL3, APPBP2, APRT, AQP1, AQP3, AQP5, ARFIP2, ARHGAP1, ARHGEF16, ARHGEF2, ARL2, ARMCX3, ARRB1, ARVCF, ASB2, ASB5, ASB6, ASIC1, ATG13, ATG4B, ATG7, ATG9A, ATN1, ATOH8, ATP1A2, ATP1B4, ATP2A3, ATP4A, ATP5F1D, ATP6V0A1, ATP6V0B, ATP6V0D1, ATP6V0E2, ATP6V1B2, ATP7B, ATXN7L1, ATXN7L3, ATXN7L3B, AVPR2, AZU1, B3GALT4, B4GALNT1, B4GALT1, B4GALT2, B4GALT3, BAG1, BAHD1, BAIAP2, BAX, BAZ1B, BAZ2A, BCAS1, BCL2L1, BCL2L13, BCL2L2, BLCAP, BLVRA, BLVRB, BOK, BORCS8, BRD3, BRMS1, BSDC1, BTBD6, BUB3, BYSL, C19orf44, C1QTNF1, C1QTNF3, C5, C8G, CACNB3, CACNG2, CAMK1D, CAMKK1, CAMKV, CAMTA1, CAMTA2, CAPN5, CAPN8, CAPS, CARNS1, CARTPT, CBR4, CBX6, CC2D1A, CCAR2, CCDC117, CCDC120, CCDC28B, CCDC85B, CCDC85C, CCDC86, CCDC88B, CCDC97, CCKBR, CCL11, CCN1, CCND3, CCNI2, CD274, CD300LG, CD3D, CD82, CDC25C, CDC42BPG, CDC42EP2, CDC42EP4, CDCA7L, CDCA8, CDIPT, CDK16, CDK20, CDKN1A, CDT1, CDV3, CDX1, CELF4, CEND1, CEP120, CERCAM, CERS2, CERS3, CERS4, CFAP45, CFL1, CHD2, CHD3, CHD5, CHERP, CHP2, CHRM4, CHST1, CHST10, CHST14, CHTF8, CILP2, CLCN7, CLDN4, CLEC14A, CLIC3, CLTB, CMIP, CMTM5, CNGA2, CNN1, CNNM4, CNOT9, COL27A1, COL4A1, COL5A3, COL6A3, COL8A1, COLQ, COMMD9, COPS7B, COPZ1, CORO7, COTL1, COX19, COXFA4L2, CPN2, CPSF4, CPT1B, CREBL2, CREG1, CRIPTO, CRMP1, CRYL1, CSDC2, CSF2, CSPG4, CSTB, CTDSP1, CTDSP2, CTSD, CTSZ, CTU1, CUEDC1, CXXC5, CYB561, CYB5R3, CYP3A4, CYTH1, D2HGDH, DAAM1, DAAM2, DAGLB, DAPK3, DCAF15, DCPS, DDA1, DDIT4, DECR2, DENND3, DES, DGAT2, DGKD, DHX58, DIABLO, DIP2B, DMRTC2, DMWD, DNAH11, DNAJA3, DNAJB2, DNAJC15, DNAJC22, DNAJC27, DOHH, DOLPP1, DPF1, DPF2, DPH1, DRC4, DRD2, DRG2, DTNBP1, DUSP1, DUSP26, DUSP3, DUSP9, DYRK1B, EDN2, EEF2, EEF2K, EFHD2, EFNA1, EFNA2, EFNA3, EGR1, EIF1AD, EIF4A1, EIF4H, ELF3, ELL, ELMO2, ELOA, EME1, EMID1, EMILIN1, EML3, EMX2, ENC1, ENDOD1, ENTPD2, ENTPD6, EPAS1, EPN1, EPO, ERG, ERLN, ESRRA, ESS2, EXOC3L4, EXOSC2, EXTL1, EXTL3, EZH1, F2RL2, FADS1, FADS2, FAM124B, FAM131A, FAM168B, FAM3C, FAM53C, FARP1, FASTKD4, FBF1, FBXL16, FBXL20, FBXO10, FBXO44, FBXO6, FBXW4, FBXW5, FBXW9, FEM1A, FGD2, FGFR2, FHIP1A, FIG4, FITM2, FIZ1, FKBP5, FLNA, FMNL3, FNBP1L, FOSB, FOSL2, FOXO4, FSCN1, FSHR, FSTL1, FTCD, FUBP3, FUZ, FXN, GAB1, GAB3, GABBR1, GADL1, GALNT16, GALNT17, GALNT2, GATA2, GATA4, GATA5, GCAT, GCN1, GDAP1, GDPD5, GEMIN8, GFAP, GFER, GGA1, GGA2, GGT6, GGT7, GJC2, GLTP, GLUL, GNA12, GNAI2, GNAT1, GNG4, GOLGA7B, GOLT1A, GOSR2, GPAT4, GPR162, GPR17, GPR61, GPR62, GPX3, GRAP, GRHL1, GSKIP, GSTM1, GSTP1, GTPBP1, GUSB, HAPLN3, HDAC7, HDGFL1, HES2, HEXA, HEXIM1, HEYL, HHEX, HIF3A, HINFP, HIPK1, HIPK4, HMGA1, HMOX1, HNMT, HOOK2, HOXA10, HOXA9, HOXD4, HPCAL4, HPS4, HR, HSD3B7, HSDL1, HSPA12B, HSPB8, HTT, ICAM5, ID1, IFITM10, IGF2, IGF2R, IGLON5, IL10RB, IL12RB1, IL1B, IL21R, IL2RA, IL34, IL37, IL6R, ILDR2, INPP5K, INPPL1, INTS5, IRAG1, IRF5, ISLR, ITCH, ITGA3, ITGA5, ITGB4, ITGB5, ITGB7, ITM2C, ITPKA, ITPKC, ITPRIP, JAM3, JOSD1, JUNB, KANK4, KANSL2, KCNE4, KCNE5, KCNIP2, KCNJ15, KCNJ2, KCTD10, KCTD15, KCTD17, KCTD5, KCTD7, KDM3B, KDM5C, KIF15, KLF11, KLF6, KLF7, KLHL18, KLHL21, KLHL29, KRI1, KRT32, KRT85, L1CAM, L3MBTL3, LAMP1, LAMTOR1, LAPTM4A, LAPTM5, LASP1, LAT, LEMD2, LENG8, LEP, LFNG, LGI4, LHFPL4, LIF, LIM2, LIPE, LMAN2, LMAN2L, LMOD1, LPIN3, LRRC10B, LRRC20, LRRC23, LRRC36, LRRC42, LRRC71, LTA, LTBP2, LTBP3, LY6E, LYN, LYSET, LZTS2, LZTS3, M6PR, MAB21L4, MAFF, MAGEH1, MAL, MAN2A2, MANBAL, MANSC1, MAP1LC3A, MAP2K3, MAP2K4, MAP2K6, MAP4K2, MAP6D1, MAPK8IP1, MAPK8IP2, MAPK8IP3, MAPKAP1, MAPKAPK3, MARK2, MARVELD1, MAT1A, MAT2B, MAVS, MCAM, MCC, MCHR1, MCRIP1, MDGA1, MED15, MED19, MED22, MED26, MFAP2, MFNG, MGAT1, MGRN1, MICALL1, MID1IP1, MIER2, MIGA2, MLPH, MMP11, MMP15, MPZL1, MPZL3, MRGPRF, MRM2, MRPL11, MRPL14, MRPL38, MRPL50, MRPL52, MRPL54, MRPS7, MRTO4, MSI1, MTA2, MTFR1L, MTG2, MTMR3, MTPN, MTTP, MUL1, MYADML2, MYBL2, MYD88, MYL9, MYLIP, MYO1C, MYO1D, MYO9B, MYOG, MYOZ3, MYPN, NAB2, NABP2, NACC1, NAIF1, NANOG, NANOS3, NAPA, NAPG, NAT14, NAT9, NBL1, NCAN, NCKAP1L, NCKIPSD, NDE1, NDEL1, NDOR1, NDRG4, NDUFS6, NECAP1, NECAP2, NECTIN4, NEDD9, NEIL1, NENF, NEU3, NEURL1, NFIC, NFKB1, NGFR, NHERF2, NKIRAS1, NKIRAS2, NKPD1, NKX2-1, NLGN2, NLK, NLRX1, NOD1, NOL6, NOSIP, NOXA1, NPAS1, NPAS4, NR4A2, NR5A1, NRBP1, NRXN2, NSG2, NTNG2, NTRK2, NUDCD3, NUDT4, NUDT7, NUMBL, NXNL2, OAZ2, OAZ3, ODAD3, OGFR, ORAI1, ORAI3, ORMDL3, OSBPL7, OSR1, OSR2, OVOL1, P3H1, P4HA3, PABPN1, PACSIN1, PADI1, PALM2AKAP2, PANX2, PAOX, PAQR3, PAQR4, PAQR6, PAQR8, PATL1, PCBP4, PCDH1, PCK2, PCLAF, PDE1B, PDE2A, PDE4DIP, PDGFRA, PDXP, PEA15, PEPD, PEX14, PFDN5, PFKFB3, PFN2, PGAP2, PGPEP1, PHC2, PHF12, PHF2, PHOSPHO1, PHYHIP, PIGM, PIGN, PIGR, PIK3IP1, PIN1, PINK1, PIP4K2A, PIPOX, PISD, PKIG, PKNOX1, PLA1A, PLA2G12A, PLA2G15, PLA2G2F, PLA2G3, PLBD2, PLCB3, PLCG1, PLEKHB1, PLEKHD1, PLEKHM1, PLEKHM2, PLIN3, PLK3, PLP1, PLVAP, PMM2, PMPCA, PNPLA2, POLDIP3, POLG, POLR1C, POLR3A, POLR3H, POMGNT2, POMK, POMT1, POR, PPP1CA, PPP1R12C, PPP1R16B, PPP1R1B, PPP1R37, PPP2R2C, PPP2R5B, PPP2R5D, PPP5C, PRELID2, PREX1, PRKN, PRMT1, PRMT6, PROCA1, PRR12, PRR5, PRRT1, PSAP, PSAPL1, PSMD3, PTAFR, PTGES, PTGES2, PTGIS, PTGS1, PTPA, PTPMT1, PTPN5, PTPN7, PTPRU, PYCR1, PYGO2, R3HDM2, RAB11B, RAB15, RAB19, RAB1B, RAB30, RAB35, RAB37, RAB3A, RAB40C, RAB5C, RAB6B, RAB8B, RABGEF1, RAC2, RAMP3, RANBP10, RANBP3, RAP1GAP, RAP2B, RARA, RARG, RASA3, RASD2, RBFOX3, RBM14, RBM17, RBM43, RCAN3, RDH8, RECQL4, REEP2, REM1, RETSAT, RFC2, RFLNA, RFX1, RFXANK, RGP1, RGS16, RGS3, RHBDD2, RHCG, RHOG, RHOT2, RING1, RNASEH1, RNASET2, RND1, RNF185, RNF220, RNF4, RNF44, RP2, RPH3A, RPRD1B, RPRM, RPS26, RPS6KA2, RPS6KA4, RPS6KB2, RPTOR, RSAD2, RTF1, RXRB, S100B, S1PR2, SASH3, SBSN, SBSPON, SCAMP4, SCAMP5, SCD5, SCN1B, SCN4B, SCO1, SCRN1, SCRN2, SDC1, SDC3, SDCBP2, SELENON, SELPLG, SEMA4D, SEMA4F, SERPINF2, SERPINH1, SEZ6, SEZ6L2, SFRP1, SFTPC, SFXN2, SFXN3, SGCB, SGSH, SH2B3, SH3GL2, SHISA5, SIDT2, SIRPA, SIRT2, SIRT6, SLA, SLC12A5, SLC14A1, SLC16A3, SLC17A9, SLC1A4, SLC22A17, SLC25A19, SLC25A22, SLC25A25, SLC25A27, SLC25A29, SLC27A3, SLC2A8, SLC30A2, SLC31A1, SLC35B2, SLC37A4, SLC38A10, SLC38A3, SLC38A7, SLC39A1, SLC41A3, SLC43A2, SLC43A3, SLC44A2, SLC46A2, SLC48A1, SLC49A3, SLC6A2, SLC6A7, SLC7A4, SLC7A6, SLC8B1, SLC9A5, SLIT1, SMAGP, SMG5, SMG7, SMG9, SMIM1, SMYD5, SNAI1, SND1, SNX11, SNX20, SOAT2, SORL1, SOX13, SOX2, SP7, SPAG7, SPEG, SPG7, SPINK7, SPMIP6, SPN, SPOCK2, SPON1, SPSB1, SPSB4, SPTSSA, SRD5A1, STAG3, STARD3, STARD7, STIMATE, STK38L, STMN2, STMN3, STMN4, STPG1, STUB1, STX10, STX18, STX1A, STX5, SUB1, SUPT16H, SYNGAP1, SYP, SYT7, TAGLN2, TAMALIN, TBC1D10C, TBC1D20, TBC1D21, TBC1D9B, TBCEL, TBX21, TCAP, TCF7, TCTA, TENT5B, TESC, TFAP4, TFB1M, TFE3, TGM2, TGOLN2, THBD, THY1, TIMCC, TIMM44, TIPE1, TKFC, TLE3, TLK2, TM9SF4, TMBIM6, TMCC2, TMED1, TMEM120A, TMEM120B, TMEM138, TMEM140, TMEM141, TMEM150B, TMEM161A, TMEM184B, TMEM198, TMEM223, TMEM229B, TMEM278, TMEM54, TMEM63A, TMEM63B, TMEM8B, TMPRSS2, TMX4, TNFRSF9, TNK2, TNNC1, TNS1, TOB2, TOLLIP, TOM1, TOMM40, TOP3A, TRAF4, TRAIP, TRAPPC12, TRAPPC2L, TRAPPC6A, TRARG1, TRIM49, TRIP10, TTC5, TTLL11, TTLL12, TTPAL, TUBAL3, TULP3, TWIST2, TXNRD3, TYK2, UBAC2, UBE2L6, UBE2O, UBE2Z, UBE3C, UBR3, UBTD1, UCK2, UFD1, UNC13B, UNC13D, UNC5A, UNC93A, UNK, UPK3BL1, UPP2, UROC1, USF2, USP12, USP20, USP27X, USP40, USP5, VAMP1, VASN, VCP, VMA12, VPS26B, VPS26C, VPS9D1, VSTM2L, VWA1, VWA3B, WASF2, WASHC1, WDR1, WDR25, WDR38, WDR59, WFDC3, WFIKKN2, WNT2, XBP1, XIRP1, XPO7, YIPF2, YPEL1, YPEL3, ZACN, ZAP70, ZAR1, ZC3H10, ZC3H12A, ZC3HAV1, ZCCHC3, ZDHHC14, ZFAND2B, ZFAND3, ZFP36, ZFP36L1, ZMYM3, ZNF200, ZNF362, ZNF385A, ZNF408, ZNF513, ZNF541, ZNF689, ZNF706, ZNF740, ZNF784, ZSCAN2
